Paper: PMC9283883
Source: Rummagene, which extracts columns of genes from supplementary tables. Genes are given as human symbols even where the study used another organism, and not in the table's order.

Column: main.nxml--Gene_name
Caption: meta-TWAS. After applying Bonferroni’s adjustment for multiple testing correction, the adjusted p-values are provided (**Table 1**)  Our method performs better than Fisher’s method when combining more than two p-values. Ten asthma related genes and five asthma unrelated gene were analyzed in this meta-TWAS. Adjusted p-values of Fisher’s method (pF), our method with equal weights (pN), and our method with unequal weights (pNw) are provided. All the p-values were adjusted using Bonferroni’s correction for multiple testing. The numbers marked in bold indicate they are statistically significantHLA-GATP6V1G2HLA-DRB5TAP1TRIM10HLA-DRB1LST1DDX39BMSH5HLA-APHIPEEDPYGBSMARCD2BORCS8
Genes (15): BORCS8, HLA-DRB5, ATP6V1G2, TAP1, PHIP, HLA-G, HLA-DRB1, DDX39B, HLA-A, PYGB, SMARCD2, EED, MSH5, TRIM10, LST1

Column: mmc1.docx-1-Gene_name
Caption: Supplementary data 1
Genes (10): TRIM10, DDX39B, ATP6V1G2, HLA-G, HLA-DRB5, HLA-A, TAP1, MSH5, LST1, HLA-DRB1
